Paper: PMC4758904
Gene lists read by software from the paper's tables and supplementary files (Rummagene). Names were converted to human gene symbols, whatever the organism studied; row order is not kept.

Column: v1.xml-Table_1-Name
Genes (7): INSM1, CXCR4, HMGB2, HSPA5, SPP1, CDKN2A, RAD51
